Source: Rummagene, which extracts columns of genes from supplementary tables. Genes are given as human symbols even where the study used another organism, and not in the table's order.

Genes (7): PTPRC CD69 FOXP3 CD4 CD8A CD44 CTLA4
Column: 41467_2025_60457_MOESM1_ESM.pdf-5-Panel

Genes (98): KDR NGF RSPO3 WNT9A CCNE1 WNT10B ELOVL2 WNT6 CCNA1 CLDN2 ASS1 HGF B2M PON1 WNT3 PECAM1 LECT2 TREM2 CYP7A1 GLUL IGF1 APC CYP1A2 ACKR3 WNT4 HTT EFNB2 KIT CCND1 CD4 YAP1 MOGAT1 ANGPT1 AXIN2 CYP8B1 WNT2 WNT16 CDH1 WNT8A RNF43 LGR4 LGR5 WNT5A CYP2E1 SOX9 TBX3 ADAMTSL2 IGFBP1 VWF HNF4A WNT7A WLS CLDN7 HIF1A ADGRE1 TIE1 TEK RGN WNT1 PTPRC ZNRF3 WNT8B ARNT WNT9B ARG1 DES IGFBP2 ITGA2B OAT IGFALS FABP4 PIEZO1 TREM1 WNT5B LRAT CD8A FBP1 FADS1 WNT10A WNT7B ITGAM FOXP3 AXIN1 TERT ANGPT2 RSPO1 WNT11 CCR4 WNT3A VTN CYP27A1 CCNB1 HSD17B13 CD68 WNT2B ATP5F1A MS4A1 EPAS1
Column: 41467_2025_60457_MOESM4_ESM.xlsx-Supplementary_Figure_10-Supplementary_Figure_10C

Genes (140): KLF2 EMILIN1 CARMIL1 LYVE1 CSF1R CD74 KLRD1 FPR2 ASNS IFIT2 KCTD12 JCHAIN RASGEF1B GBP3 TNFRSF21 TNFRSF19 DCN ABI3BP RTP4 PSMB8 ITGAL TGFBI BANK1 TCF21 GIMAP4 TIMD4 GUCY1A1 CSAD APP GUCY1B1 CMTM3 CCDC80 GBP2 TSTD1 PYHIN1 ARMCX4 TMEM47 CD86 CD38 DOCK10 SLCO3A1 CLDN2 TNFRSF11B ADGRE1 SRGN GEM TREML4 HPSE GBP6 CTSC CASP1 HEXB KLHL13 VAV1 PDK4 MED12L EMILIN2 THBD P2RY12 NAT8 GRIA3 PDGFRA LTBP1 RBP1 CERS6 CLCA1 ARRDC3 COL14A1 SLC26A4 PPP1R42 IFIT1 CYBB FABP7 EIF4E3 FMNL2 SLC19A2 CLEC1B LRATD1 CD55 IFIT3 CCR5 IKZF1 IFITM1 P2RY13 EDNRB GATM PSMB9 NIPAL1 HAPLN1 GDF10 LY6S THEMIS2 DPY19L3 TMCC2 IL2RG EFEMP1 LST1 IRGM MSR1 LRRC8C TBX20 SERPINA7 AIF1 FYB1 CD5L NTN1 NDN LRAT PLVAP MLH1 HCK FPR1 COLEC11 VSIG4 NPR3 RCN1 PDZRN3 PRKCB FBXO21 LY86 PLA2G4A MARCO CXCR6 ITGA9 RELN SLC1A4 SLC16A5 NCF4 LOXL4 PTGS1 DSE ALOX5AP EPSTI1 SAMD9L RGS10 CXCL9 OGN CFP RBMS3 TENT5C
Column: 41467_2025_60457_MOESM4_ESM.xlsx-Figure_5A-Figure_5A

Genes (39): HEXB FPR2 NCF4 CD55 IFIT3 PSMB9 MSR1 SAMD9L GBP3 P2RY12 P2RY13 RTP4 ITGAL IFIT1 GBP2 IFIT2 RELN IFITM1 THEMIS2 CD86 HCK SRGN IL2RG LY86 LST1 EMILIN1 GIMAP4 CFP CD74 IKZF1 FPR1 VAV1 CASP1 KLF2 EPSTI1 PSMB8 APP COLEC11 CTSC
Column: 41467_2025_60457_MOESM4_ESM.xlsx-Figure_5C-Figure_5C

Genes (10): MAP3K8 MET FGFR1 ROR1 AKT1 CHUK BRD4 MKNK1 MAP2K1 RAF1
Column: 41467_2025_60457_MOESM4_ESM.xlsx-Figure_6-Figure_6K

Genes (10): TCF7L2 ESRRA MYC YAP1 ATF4 STAT4 NFE2L2 CEBPB TFEB SP1
Column: 41467_2025_60457_MOESM4_ESM.xlsx-Figure_6-Figure_6L

Genes (131): HLA-DRB5 RIC3 BLNK LAT2 FLT3LG AFF3 GIMAP4 TRADD CTSH LTB GAPT CD74 MZB1 FCRLA SMARCB1 FCER2 GSTK1 EEF2 NIBAN3 CD3D MEF2C LDHB POU2AF1 PABPC1 CD40LG PDLIM1 DRAM2 PKIG TMEM123 CXXC5 ITM2A HLA-DOB BIRC3 HLA-DQA2 BTK ARHGAP24 ICOS SWAP70 POU2F2 JCHAIN JUNB VIM VPREB3 GIMAP5 TSPAN13 CHCHD10 LCK CD27 QRSL1 PKM SUSD3 CD19 PNOC CD37 CORO1B LEF1 LAT PPP1R14A NOSIP SYNGR2 STX7 MS4A1 TRAT1 IRF8 CD1C CAPG LY86 PIK3IP1 SPI1 CRIP2 HVCN1 CD22 TCL1A BANK1 HHEX CD79B P2RX5 HLA-DMB CYB561A3 GIMAP7 CD82 NCF1 PDCD1 CALHM6 ZFP36L2 CD3E SP110 IFT57 CD52 CD40 AQP3 MAL BLK CD81 LYL1 IL4R HLA-DMA POLD4 SPIB HLA-DPB1 EAF2 ARL4A FCRL1 HLA-DRA PLPP5 CXCL13 CCR7 SNX2 CD79A SNX3 GNG7 FCGR2B HLA-DRB1 CXCR5 SMIM14 HLA-DQA1 IER2 LAPTM5 CLMB CD6 RGCC HLA-DQB1 HLA-DPA1 IGLL5 CD72 IL7R REL RPL4 RALGPS2 YBX3 RPS11
Column: 41467_2025_60457_MOESM4_ESM.xlsx-Supplementary_Figure_36C-Supplementary_Figure_36C

Paper: PMC12122713
